Paper: PMC13713786
Gene lists read by software from the paper's tables and supplementary files (Rummagene). Names were converted to human gene symbols, whatever the organism studied; row order is not kept.

Column: v1.xml-Table_4-Gene
Genes (5): ACTB, CCL2, IL6, STK39, VCAM1

Column: Data_Sheet_1.pdf-107-HGNC; Data_Sheet_1.pdf-107-Unnamed_3
Genes (14): ATAT1, CLOCK, CREBBP, ELP3, HAT1, KAT2A, KAT2B, KAT5, KAT6A, KAT6B, KAT7, KAT8, TAF1, TAF1L

Column: Data_Sheet_1.pdf-117-PBRM1; Data_Sheet_1.pdf-117-ENSG00000163939
Genes (17): BAZ2A, BAZ2B, BPTF, BRD1, BRD10, BRD2, BRD3, BRD4, BRD7, BRD9, BRDT, BRPF1, BRPF3, CECR2, KMT2A, ZMYND11, ZMYND8

Column: Data_Sheet_1.pdf-127-HDAC9; Data_Sheet_1.pdf-127-ENSG00000048052
Genes (7): SIRT1, SIRT2, SIRT3, SIRT4, SIRT5, SIRT6, SIRT7
